Paper: PMC5955925
Gene lists read by software from the paper's tables and supplementary files (Rummagene). Names were converted to human gene symbols, whatever the organism studied; row order is not kept.

Column: 41598_2018_26001_MOESM6_ESM.xlsx-Sheet1-origin_colony; 41598_2018_26001_MOESM5_ESM.xlsx-Sheet1-donor_colony
Caption: Dataset 5 Norway recap
Genes (8): C4A, C12orf57, C6, C3, C9, C5, C2, C7
